Paper: PMC6172457
Source: Rummagene, which extracts columns of genes from supplementary tables. Genes are given as human symbols even where the study used another organism, and not in the table's order.

Column: EMBR-19-e45566-s004.xlsx-Acetylated_peptides_all-Gene_names
Caption: acetylated histone peptides in total, 75% of which carry more than one acetyl group (**Dataset EV2**)  Dataset EV2  Click here for additional data file
Genes (22): H2AC21, H2AJ, TRIM28, HMGA1, H2BC5, H1-2, H2AZ2, CKS2, H2BC18, H2AC20, H2AZ1, H2BC14, WAC, H4C1, H1-3, HMGN2, NACA, H3-4, H2BC9, H1-4, H2BC15, H2BC13
